Paper: PMC10152985
Gene lists read by software from the paper's tables and supplementary files (Rummagene). Names were converted to human gene symbols, whatever the organism studied; row order is not kept.

Column: MCO2-4-e261.nxml--Gene
Caption: palmitoylation balance is carried out by palmitoyl acyltransferases (PATs) and depalmitoylating enzymes (Figure 10A). **5**  Twenty‐three palmitoyl acyltransferases and their localization and functionsZDHHC1ZDHHC2ZDHHC3ZDHHC4ZDHHC5ZDHHC6ZDHHC7ZDHHC8ZDHHC9ZDHHC11ZDHHC12ZDHHC13ZDHHC14ZDHHC15ZDHHC16ZDHHC17ZDHHC18ZDHHC19ZDHHC20ZDHHC21ZDHHC22ZDHHC23ZDHHC24
Genes (23): ZDHHC1, ZDHHC11, ZDHHC12, ZDHHC13, ZDHHC14, ZDHHC15, ZDHHC16, ZDHHC17, ZDHHC18, ZDHHC19, ZDHHC2, ZDHHC20, ZDHHC21, ZDHHC22, ZDHHC23, ZDHHC24, ZDHHC3, ZDHHC4, ZDHHC5, ZDHHC6, ZDHHC7, ZDHHC8, ZDHHC9
